Paper: PMC3166824
Gene lists read by software from the paper's tables and supplementary files (Rummagene). Names were converted to human gene symbols, whatever the organism studied; row order is not kept.

Column: v1.xml-Table_2-Unnamed_0
Genes (16): BDNF, CCL27, CXCL13, FGF7, FGF9, GDNF, ICAM1, IL11, IL13, IL15, IL2, IL5, IL6R, KITLG, TNFRSF18, TYRO3
